Source: Rummagene, which extracts columns of genes from supplementary tables. Genes are given as human symbols even where the study used another organism, and not in the table's order.

Genes (203): AGAP2, AHI1, ALPK2, ANAPC1, ARAP2, ARHGAP26, ARHGAP31, ARHGEF25, ARHGEF3, AVIL, B4GALNT1, BATF, BCL10, C2orf69, C3, CACNA1S, CADM1, CAPSL, CARD11, CD40, CD5, CD58, CD5L, CD6, CD69, CD80, CD86, CDK4, CHCHD2, CIMAP1B, CLEC16A, CLEC2D, CMC1, CSF2RB, CTDSP2, CYP24A1, CYP27B1, DAP, DDAH1, DEXI, DIPK1A, DKKL1, DPH5, DPP4, EAF2, EEF1AKMT3, EFCAB13, EHBP1L1, EOMES, EVI5, EXTL2, FCRL1, FCRL2, FCRL3, FCRL4, FCRL5, FGFR4, FOXP1, FTCDNL1, GALC, GCG, GFI1, GOLGB1, GPR65, GPX6, HHEX, HSD17B4, IDE, IFI30, IGSF3, IL12A, IL12B, IL12RB1, IL15RA, IL2RA, IL7, IL7R, ILDR1, INAVA, INPP5D, IQCB1, IQCN, IRF8, ITGB3, JAML, JUND, KASH5, KAT5, KCNS2, KEAP1, KIF11, KIF21B, KIF5A, KLF3, KLHDC7B, KLRB1, KPNB1, LMAN2, LRRC31, LRRC34, LSM4, MALT1, MANBA, MAP3K11, MAP3K14, MAPK1, MARCHF9, MAST3, MERTK, METTL1, MMEL1, MPHOSPH9, MPV17L2, MYNN, NCAPH2, NCF4, NCOA2, NCOA5, NFKB1, NFKBIZ, NPEPPS, NSD1, NUPR2, OLFM4, OS9, PCNX3, PDE4C, PEX13, PFDN4, PFKFB3, PIP4K2C, PITPNM2, PKIA, PLEK, PLEKHG6, POGLUT1, PPM1F, PRM1, PRM3, PRXL2B, PSPH, PTGER4, PUS10, RAB3A, RBM17, REL, RELA, RGCC, RGS1, RGS14, RMI2, RNFT1, RPS6KB1, S1PR5, SANBR, SCN2B, SCNN1A, SIPA1, SLC12A5, SLC30A7, SLC6A16, SOCS1, SORBS2, SOX8, SP110, SP140, SP140L, SPEF2, SPMIP7, STAT1, STAT3, STAT4, STAT5A, STIM2, SUMF2, TBKBP1, TBX21, TEC, TIMMDC1, TMEM39A, TNFAIP8, TNFRSF14, TNFRSF1A, TNFSF14, TNP2, TRAF3, TRAM1, TTC34, TUBD1, TXK, TYMP, UBASH3B, VCAM1, VMP1, VWA8, XDH, YPEL1, ZC2HC1A, ZFP36L1, ZFP36L2, ZMIZ1, ZNF746, ZPBP
Column: gene201623x1.xlsx-Supplementary_Table_2-Supplementary_Table_1_220_non-MHC_candidate_MS_susceptibility_genes_identified_by_GWAS-NR
Caption: Click here for additional data file

Paper: PMC4956564
